Gene lists read by software from the paper's tables and supplementary files (Rummagene). Names were converted to human gene symbols, whatever the organism studied; row order is not kept.

Genes (29): NOXA1, KIF14, HRK, NFIA, JUN, MTBP, MSH2, CRIP1, MAP3K6, PRSS8, ITGA3, BIRC2, PIN1, FOS, HELZ2, PCDH7, MAPK13, SCAP, MAPKAPK3, ZNF598, MET, PLK2, RIPK1, MDM2, IFI27, PIK3R2, MTA1, MXD4, IRF1
Column: cancers-06-00166.nxml--Unnamed_1
Caption: were ≥1.2 fold significantly affected in HCT116p53+/+ cells, but not in HCTp53−/− cells. The **Table 1**  Several up-regulated and down-regulated genes by 25 μM R2 in HCT116 p53+/+ cells in a p53-dependent manner (≥1.2-fold, p < 0.05)HCT116 p53+/+ cellsGene SymbolRIPK1JUNNOXA1HRKMDM2MXD4MAPK13IFI27PIN1TP53BP2 *MAP3K6CRIP1MAPKAPK3ITGA3PIK3R2BRIP1 *ZNF598IRF1PRIC285SCAPPRSS8TRIM16L *TTK *PLK2METMTBPMSH2FOSPAPD5 *KIF14MTA1TERF1 *PCDH7NFIASSH1 *BIRC2MTF 1 *

Paper: PMC3980603
